Paper: PMC3497332
Source: Rummagene, which extracts columns of genes from supplementary tables. Genes are given as human symbols even where the study used another organism, and not in the table's order.

Column: ijms-13-13378.nxml--Gene
Caption: also be involved in non-homologous end joining and the single-strand break repair pathway [9,10] (**Table 1**)  DNA repair genes considered in this review, their chromosomal location and protein functionXRCC1XPDERCC6hOGG1MUTYHSMUG1UNG
Genes (6): SMUG1, ERCC2, MUTYH, ERCC6, XRCC1, UNG
